Gene lists read by software from the paper's tables and supplementary files (Rummagene). Names were converted to human gene symbols, whatever the organism studied; row order is not kept.

Genes (29): GTPBP8 MRM3 PARP3 DNAJB9 FOXN2 EBNA1BP2 LAX1 CFLAR ZNF689 GSN PSMA5 CLC COX10 FEN1 XK CEBPZ TAOK1 MRPL32 AIMP2 PRORP SLC31A2 MRPS9 FH SDHA CCL23 AIM2 MPP1 LYRM2 NUDT9
Column: pone.0197858.s001.docx-0-Common
Caption: (95% CI [34%-96%]) sensitivity and 87% [47%-99%] specificity in the test set (Table 2B). **S1 Table**  10 classifier genes that best discriminated between Kawasaki disease and Group A streptococcus infection and the 25 classifier genes that best discriminated between Kawasaki disease and adenovirus infection.The systematic, common and genebank names are included in the first three columns. Function of those genes and analytical groups (KD vs GAS or KD vs. HAdV) are included in the 4th and 5th columns.(DOCX)  Click here for additional data file

Paper: PMC5973615
